Source: Rummagene, which extracts columns of genes from supplementary tables. Genes are given as human symbols even where the study used another organism, and not in the table's order.

Genes (1712): ABCA12 ABCB11 ABCC3 ABCC9 ABCG1 ABCG2 ABHD14B ABI3 ABI3BP ABTB3 ACOT12 ACSBG1 ACSL5 ACTA1 ACTA2 ACTG2 ACTL6B ACVR1C ACVR2B ADA ADAM12 ADAM33 ADAMTS14 ADAMTS16 ADAMTS17 ADAMTS4 ADAMTS5 ADAMTSL2 ADAMTSL3 ADAMTSL5 ADCY2 ADCY8 ADCYAP1 ADD2 ADGRA1 ADGRE2 ADGRE5 ADGRG2 ADM ADORA1 ADORA2B ADPRHL1 ADRA1B ADRA1D ADRA2A ADRB2 AGAP2 AGTR1 AHNAK AHNAK2 AHR AIF1L AIM2 AJAP1 AKAP19 AKR1C2 AKR1C3 ALDH1A3 ALDH1L2 ALDH3B1 ALKAL2 ALOX5 ALPL ALS2CL ALX1 ALX4 AMBP AMER2 AMIGO2 ANGPT1 ANKRD28 ANKRD30BL ANKRD45 ANKRD63 ANO1 ANO2 ANO3 ANPEP ANXA3 ANXA4 AOPEP AP1M2 AP3B2 APBB1IP APC2 APCDD1L APELA APLNR APOBEC3C APOBEC3F APOBEC3G APOD APOL3 APOL6 APOLTP AQP1 AQP4 AQP5 AREG ARHGAP15 ARHGAP20 ARHGAP24 ARHGDIB ARHGEF16 ARHGEF28 ARID3B ARK2C ARL4C ARRDC2 ARSF ARSH ARSJ ARSL ASB9 ASCL1 ASIC1 ASIC4 ASPHD1 ASPN ASS1 ASTN1 ATCAY ATG9B ATOH1 ATP10A ATP10B ATP12A ATP13A2 ATP1A3 ATP8A2 ATP8B1 ATP8B4 ATRNL1 AVPR1A AXL AZGP1 B2M B3GALT5 B3GAT1 B3GAT2 B3GNT7 B3GNT9 B4GALNT3 B4GALT1 BAALC BACE2 BARX2 BCAN BCL11A BCL11B BCL2A1 BDKRB2 BGN BHLHE22 BICC1 BIRC3 BIVM-ERCC5 BMP1 BMP3 BMP4 BMP5 BMP6 BMP8A BMPER BMX BNC1 BRINP3 BRSK2 BST1 BST2 BTBD17 BTC BTNL8 BTNL9 C10orf105 C14orf39 C15orf62 C1QTNF1 C1QTNF4 C1QTNF7 C1orf115 C1orf94 C2 C22orf15 C2orf80 C3 C3AR1 C3orf80 C4B C5orf58 C6orf118 C6orf141 C6orf15 C7 CA10 CA14 CABLES1 CABP7 CACNA1B CACNA1C CACNA1G CACNA1H CACNA2D2 CACNB4 CACNG4 CACNG7 CACNG8 CADPS2 CALB1 CALB2 CALCR CALD1 CALHM2 CALY CAMK1G CAMK2N1 CAMK4 CAMKV CAMSAP3 CAPN6 CARD10 CASP1 CASP4 CASS4 CAV1 CAV2 CAVIN1 CAVIN2 CAVIN3 CBFA2T3 CCBE1 CCDC102B CCDC136 CCDC148 CCDC169 CCDC175 CCDC177 CCDC184 CCDC88C CCDC9B CCL11 CCL28 CCN3 CCN4 CCND2 CD1D CD24 CD55 CD59 CD6 CD68 CD7 CD70 CD74 CD82 CD9 CD93 CD96 CDCP1 CDH10 CDH15 CDH18 CDH19 CDH7 CDH9 CDHR1 CDK18 CDK5R2 CDKN1A CDKN1C CDO1 CDON CDSN CEACAM1 CEBPB CECR2 CELF3 CELF5 CELSR2 CEMIP CEND1 CENPVL1 CENPVL3 CFAP157 CFAP46 CFAP58 CFAP92 CH25H CHADL CHAT CHI3L1 CHL1 CHODL CHRM2 CHRM3 CHRNA4 CHRNB2 CHRNE CHST5 CIBAR2 CIITA CILP CIMAP1B CITED1 CKMT1B CLDN11 CLDN19 CLDN4 CLDN5 CLEC12A CLEC1A CLEC2B CLEC7A CLIC3 CLSTN2 CLVS1 CLVS2 CLXN CMKLR1 CNGB1 CNNM1 CNPY1 CNTFR CNTNAP2 CNTNAP3B CNTNAP5 COBL COL10A1 COL11A1 COL12A1 COL13A1 COL15A1 COL16A1 COL18A1 COL19A1 COL1A1 COL21A1 COL23A1 COL26A1 COL27A1 COL4A3 COL4A4 COL4A6 COL5A3 COL6A1 COL6A3 COL6A6 COL7A1 COL8A1 COL8A2 COL9A1 COL9A2 COL9A3 COLEC12 COMP COPZ2 CPA4 CPE CPED1 CPLX2 CPM CPNE7 CPXM2 CRABP2 CRB2 CREB3L1 CREB3L2 CRHBP CRIM1 CRYAB CRYBA4 CRYBG1 CRYGC CSF1R CSF2 CSGALNACT1 CSMD1 CSMD2 CSPG4 CSRNP3 CTAGE15 CTNNA2 CTSF CTSK CTSS CTXND1 CXCL1 CXCL10 CXCL11 CXCL12 CXCL14 CXCL16 CXCL6 CXCL8 CYB5R2 CYBRD1 CYP26B1 CYP26C1 CYP2D6 CYS1 CYTL1 DAAM2 DAB1 DACH1 DACT2 DAPK2 DBX1 DCDC2 DCST2 DCT DCX DDR2 DDX3Y DEPP1 DES DEUP1 DGKB DGKG DHX58 DIO2 DISP3 DKK1 DKK2 DKK3 DLEC1 DLGAP1 DLGAP2 DLL1 DLL3 DLX1 DLX2 DLX5 DNAAF3 DNAAF8 DNAH6 DNAI1 DNAI3 DNAJC6 DNER DNM3 DNMT3B DOC2A DOCK3 DOK7 DPF3 DPT DPYSL5 DRC11 DRD1 DRD2 DSC3 DSCAM DSEL DSP DTX1 DUSP26 DUSP5 DYDC2 DYNC1I1 EBF2 EBF3 ECM2 ECRG4 EDIL3 EDN2 EDN3 EDNRA EFCC1 EFHD1 EFHD2 EFNA1 EFNA2 EFNA5 EGFLAM EGLN3 EGR1 EGR3 EHD2 EIF1AY ELAVL2 ELAVL3 ELAVL4 ELFN1 ELL2 ELN EML5 EN2 ENG ENKUR ENOX1 ENPP2 ENTPD2 ENTREP1 ENTREP2 EPAS1 EPB41L4B EPCIP EPHA5 EPHA7 EPHB1 EPHB3 EPHX1 EPS8L2 EPSTI1 ERAP2 ERBB3 EREG ERMN ERP27 ERRFI1 ERVH48-1 ESPN ESR2 ESRP2 ESRRG ESYT3 ETV7 EVA1A EVA1C EVI2A EVI2B EXOC3L2 EXTL1 EYA2 F13A1 F2RL1 F2RL2 F2RL3 F3 FA2H FABP3 FABP4 FADS3 FAM107A FAM167A FAM181A FAM184A FAM20A FAM222A FAM234B FAM241A FAM78B FAM81A FAM9C FAP FAT3 FBLN5 FBN1 FBN3 FBXL16 FBXL8 FBXO27 FBXO32 FBXW10B FER1L6 FGD3 FGD5 FGF1 FGF5 FGF7 FHAD1 FHDC1 FHIP1A FIBCD1 FIBIN FIGNL2 FLRT1 FLT1 FLVCR2 FMNL1 FMNL2 FMOD FN1 FNDC1 FOLH1 FOLR1 FOSB FOSL1 FOSL2 FOXB1 FOXC1 FOXD1 FOXJ1 FOXN4 FOXO6 FOXS1 FPGT-TNNI3K FRAS1 FREM1 FRK FRMD3 FRMD5 FRMD6 FRMPD3 FRMPD4 FSCN2 FST FSTL1 FSTL3 FUT9 FXYD1 FXYD7 FZD10 FZD5 FZD8 G0S2 GABBR2 GABRA2 GABRA3 GABRB3 GABRE GABRG1 GABRP GABRQ GAD1 GADD45G GADL1 GAL3ST3 GALNT5 GALNT6 GALNT8 GALNT9 GAS1 GAS6 GASK1B GATA6 GBP1 GBP2 GBP3 GBP5 GCHFR GCK GCNT1 GCNT2 GDA GDAP1L1 GDF10 GDF15 GDF5 GDF7 GFAP GFRA2 GJA3 GJA5 GJB2 GJB6 GJD3 GLB1L2 GLDN GLIS1 GLT8D2 GMFG GMPR GNAL GNAO1 GP5 GPAT3 GPC2 GPC3 GPNMB GPR143 GPR149 GPR157 GPR158 GPR19 GPR20 GPR37 GPR50 GPR68 GPR88 GPRIN2 GRB7 GREB1 GREM1 GRHL3 GRIK1 GRIK5 GRIN2B GRIN2D GRIP2 GRM3 GRTP1 GSC GSTM5 GXYLT2 H2AC18 H2AC7 H2BC4 HAAO HAND2 HAP1 HAPLN1 HAPLN4 HAS3 HBQ1 HCN1 HCN4 HDC HECW2 HEPH HERC6 HES2 HES5 HFE HFM1 HGF HIC1 HIF3A HKDC1 HLA-B HLA-DMB HLA-DPA1 HLA-DRA HLA-DRB1 HLA-DRB5 HLA-F HLF HLX HNF1B HOPX HOXB5 HOXB6 HPCA HPCAL4 HPGD HR HRC HRCT1 HRH1 HRH2 HRH3 HRK HS3ST4 HS3ST5 HS6ST1 HS6ST2 HS6ST3 HSBP1L1 HSD11B1 HSD11B2 HSF4 HSPB8 HTR1B HTR1E HTR2A HTRA1 HYDIN ICOS ID4 IER3 IFI27 IFI30 IFI35 IFI44 IFI6 IFIT1 IFITM10 IFNAR2-IL10RB IFNLR1 IGDCC3 IGF1 IGF2 IGF2BP1 IGFBP5 IGFBP6 IGFBP7 IGFBPL1 IGFL3 IGLON5 IGSF1 IGSF9 IGSF9B IL13RA2 IL15RA IL16 IL20RA IL32 IL4I1 IL6 INKA2 INSM1 IP6K3 IQSEC2 IQSEC3 IRF8 ISG15 ISL2 ITGA10 ITGA11 ITGA2B ITGA6 ITGA7 ITGA9 ITGB4 ITGB6 ITGBL1 ITIH5 ITPKB ITPR1 JAG2 JOSD2 JPH3 KANK1 KANK4 KAZALD1 KAZN KBTBD11 KCNA2 KCNA6 KCNAB1 KCNB1 KCNC1 KCND2 KCNE3 KCNE4 KCNF1 KCNH5 KCNIP1 KCNJ8 KCNK1 KCNK10 KCNK12 KCNK17 KCNK2 KCNK3 KCNK5 KCNK6 KCNN1 KCNN4 KCNQ2 KCNQ3 KCNS1 KCP KCTD14 KCTD16 KCTD19 KDELR3 KDM5D KHDRBS2 KIAA0040 KIAA1210 KIAA1217 KIAA1755 KIF21B KIF6 KIRREL2 KISS1R KIT KLF2 KLF5 KLHDC7A KLHDC8A KLHL3 KLRG1 KMO KNDC1 KRT16 KRT17 KRT7 KRT80 KRT81 KRTAP2-3 LAMA1 LAMP5 LAPTM5 LAYN LCNL1 LCP1 LCTL LDB2 LDHD LEAP2 LEFTY1 LGALS1 LGALS3 LGALS9 LGI4 LGR6 LHFPL4 LHX1 LHX2 LHX5 LHX6 LHX9 LIFR LIMS2 LIN28A LIN28B LINGO1 LIPH LIX1 LMNA LMO1 LMO7 LMOD1 LMTK1 LNX1 LOX LOXL1 LOXL4 LPL LRAT LRP10 LRP2 LRRC10B LRRC15 LRRC32 LRRC46 LRRC55 LRRC7 LRRC8E LRRN4CL LRRTM4 LSP1 LTBP2 LTBP4 LTC4S LTK LURAP1L LY6G6C LY6H LY6K MAFB MAK MAL2 MAMDC2 MAOA MAP3K14 MAPK10 MAPK15 MAPK4 MAPK8IP2 MARVELD2 MAST1 MCAM MCOLN2 MCOLN3 MECOM MEDAG MEIOC MEOX2 MET METTL24 METTL27 MFAP2 MFAP4 MFAP5 MFSD6 MGAM MGAT3 MGAT4A MGLL MGP MIA MICAL2 MICALL2 MLKL MLPH MME MMP1 MMP13 MMP14 MMP15 MMP19 MMP23B MMP24 MMP7 MMP8 MMRN1 MMRN2 MNS1 MOG MPP4 MPPED1 MPPED2 MSC MSLN MSRB3 MSTN MSX1 MSX2 MT1E MT1F MT2A MTSS1 MTTP MTUS2 MUC16 MVP MX1 MX2 MXRA8 MYBPC1 MYBPC2 MYCL MYH14 MYL4 MYLK2 MYO1C MYORG MYOZ1 MYOZ3 MYRF MYRIP MYT1 MYT1L NAALADL2 NALF2 NANOS1 NCAN NCKAP5 NCMAP NDRG1 NECAB1 NEGR1 NELL2 NETO1 NETO2 NEUROD1 NEUROG1 NFATC2 NFE2L3 NFIB NFIC NFIX NGF NGFR NHLH2 NHS NID2 NIPAL1 NIPAL3 NKAIN1 NKAIN2 NKAIN4 NKD1 NKX3-1 NLGN3 NLGN4Y NLRP10 NLRP2 NLRP6 NMNAT2 NMUR1 NNAT NOG NOS3 NOTUM NOVA2 NPR3 NPS NPY2R NPY5R NR1H4 NR3C1 NR5A2 NR6A1 NRG2 NRG3 NRN1 NRP2 NT5E NTM NTSR1 NUDT18 NUPR1 NWD1 NXPH1 NXPH4 NYAP1 NYAP2 OAS1 OAS2 OAS3 OCLN ODAPH OLFML2B OLFML3 OLIG1 OLIG2 OMD ONECUT2 OPRD1 OSR1 OSR2 OTP OVCH2 OXCT2 OXER1 P2RX3 P2RX6 P2RX7 P2RY6 P3R3URF-PIK3R3 P4HA2 P4HA3 PABPC5 PADI2 PAK5 PAK6 PALMD PAPPA PAPSS2 PAQR5 PARP10 PARP12 PAX3 PAX5 PAX6 PAX7 PAX9 PCDH11X PCDH15 PCDH17 PCDH8 PCDHA11 PCDHB5 PCDHGA12 PCDHGA7 PCDHGA8 PCDHGB4 PCDHGC4 PCK1 PCOLCE PCOLCE2 PCP4 PCSK1 PCSK2 PCSK5 PCSK6 PDCD1LG2 PDE11A PDE1A PDE1C PDE4B PDE6G PDE7B PDGFA PDGFRA PDLIM4 PEAR1 PEG10 PERP PFKFB1 PGAM2 PGBD5 PGM5 PHEX PHF21B PHLDA2 PI15 PIANP PIEZO2 PIK3R6 PIP5K1B PITX2 PLA2G2C PLA2G4C PLAAT4 PLAAT5 PLAG1 PLAU PLAUR PLCB1 PLCB2 PLCD4 PLCH1 PLD5 PLEK2 PLEKHA6 PLEKHG4 PLEKHG6 PLEKHS1 PLOD3 PLP2 PLPP7 PLPPR1 PLPPR3 PLSCR4 PLXDC1 PLXNB3 PMEL PMP2 PMP22 PNMA2 PNMA3 POPDC3 POSTN POU3F4 POU6F2 PPIC PPL PPM1E PPM1H PPP1R16B PPP1R17 PPP1R1A PPP2R2B PPP4R4 PRAG1 PRDM1 PRDM16 PREX1 PREX2 PRG4 PRICKLE1 PRIMA1 PRKCQ PRKG2 PRNP PROCR PROK2 PROKR1 PROM1 PRR36 PRRG3 PRRG4 PRRX2 PRSS12 PRSS23 PRSS35 PRTG PSD PSMB8 PSMB9 PSORS1C1 PTBP2 PTCH1 PTCHD1 PTGDS PTGER4 PTGFR PTGS2 PTHLH PTPN14 PTPN3 PTPN5 PTPRCAP PTPRD PTPRE PTPRH PTPRM PTPRN PTPRN2 PTPRQ PTPRZ1 PTX3 PVALB PWWP3B PXDNL PXK PXYLP1 QNG1 RAB11FIP1 RAB11FIP5 RAB17 RAB27B RAB37 RAB3C RAB40B RAB42 RAB6B RAB7B RAMP2 RAPGEF3 RAPGEF5 RARRES2 RASD2 RASGRP3 RASL10A RASL11B RASSF4 RASSF9 RBM46 RBPMS2 RCN3 RDH5 REC8 REM2 RERG RFTN2 RFX3 RFX4 RFX8 RGS1 RGS4 RHBDF2 RHOD RHOJ RIGI RIMS3 RIMS4 RIN1 RIN2 RIPK4 RIPOR3 RIPPLY1 RIPPLY3 RND1 RNF112 RNF122 RNF125 RNF144B ROBO4 ROR1 ROR2 RPRM RPRML RPS4Y1 RRAD RRBP1 RSAD2 RSPO3 RTL1 RTL3 RTN1 RTP5 RUNDC3A RUNX1 RUNX3 RYR1 RYR3 S100A10 S100A16 S100A2 S100A3 S100A4 S100A6 S100B S1PR2 SACK1G SALL3 SAMD12 SAMD5 SAMD9 SAMD9L SAMHD1 SBK1 SBK2 SBSPON SCARB1 SCEL SCG2 SCG3 SCN1A SCN3B SCN4B SCRT1 SCT SCUBE1 SCX SEC14L2 SEC16B SECTM1 SELENOM SELPLG SEMA3B SEMA3D SEMA3F SEMA5B SEMA7A SEPTIN3 SERPINA5 SERPINB2 SERPINB7 SERPINB8 SERPINB9 SERPINE1 SERPINF1 SERPING1 SERPINI2 SERTAD4 SERTM1 SERTM2 SEZ6L SFN SGIP1 SGK1 SGMS2 SH2D3C SH2D4A SH3PXD2A SH3TC2 SHANK1 SHB SHC3 SHC4 SHD SHFL SHISA3 SHISA7 SHISAL1 SHOX SIGLEC1 SIGLEC15 SIM1 SIPA1L2 SIX1 SIX2 SIX4 SLAMF8 SLC14A1 SLC15A3 SLC16A3 SLC16A4 SLC16A6 SLC16A7 SLC17A8 SLC18A3 SLC1A6 SLC22A4 SLC22A5 SLC25A45 SLC26A7 SLC26A8 SLC2A14 SLC34A2 SLC35F3 SLC38A3 SLC38A4 SLC40A1 SLC41A2 SLC45A3 SLC4A10 SLC52A3 SLC6A17 SLC7A1 SLC7A10 SLC7A14 SLC7A3 SLC8A2 SLC9A2 SLCO1A2 SLCO1C1 SLCO2A1 SLCO2B1 SLCO4A1 SLFN12L SLFN5 SLIT1 SLITRK3 SLITRK4 SLITRK6 SMAGP SMIM43 SMIM45 SMIM5 SMOC1 SNAI1 SNCB SNCG SNED1 SOCS2 SORCS3 SOST SOWAHB SOX1 SOX15 SP100 SP140L SP6 SP8 SPAAR SPARC SPATC1L SPHK1 SPINT1 SPMIP5 SPN SPOCD1 SPP1 SPRN SPSB1 SQOR SRGAP3 SRPX2 SRRM3 SRRM4 SSC5D SSUH2 ST6GALNAC2 ST8SIA3 ST8SIA4 STARD5 STK26 STK32B STMN2 STMN4 STON1 STUM STXBP5L STYXL2 SULF1 SULT1A2 SULT1B1 SULT1C4 SULT1E1 SUSD2 SUSD5 SVOP SYBU SYCP2L SYN3 SYNC SYNE3 SYNPR SYPL2 SYT12 SYT13 SYT2 SYT5 SYT8 SYTL2 SYTL5 TAC1 TACR1 TACR3 TACSTD2 TAFA1 TAFA2 TAGLN TAPBPL TBC1D2 TBC1D3 TBX3 TCEAL5 TCERG1L TCF21 TCIM TEKT2 TENM4 TENT5B TESC TESMIN TEX15 TEX26 TF TFAP2A TFAP2B TFAP2C TFAP2E TFEB TFPI2 TGFB3 TGFBI TGFBR2 TGIF2-RAB5IF TGM2 TGM5 TH THBS1 THBS2 THSD1 TICAM2 TIE1 TIGD3 TIMP1 TIMP4 TINAGL1 TIPE3 TKTL1 TLCD3B TLE2 TLR4 TLR6 TLR9 TM4SF1 TMC1 TMEFF2 TMEM100 TMEM106A TMEM108 TMEM121B TMEM132B TMEM132D TMEM132E TMEM145 TMEM151B TMEM178B TMEM200C TMEM204 TMEM215 TMEM233 TMEM26 TMEM271 TMEM278 TMEM35A TMEM40 TMEM45A TMEM63C TMEM64 TMEM74B TMEM92 TMIGD2 TMPRSS2 TMSB15A TMTC2 TNFAIP6 TNFRSF12A TNFRSF19 TNFRSF21 TNFRSF6B TNFSF10 TNFSF13 TNFSF15 TNFSF18 TNIP3 TNNC1 TNNI1 TNNI3 TNNT1 TNNT2 TNR TOR4A TOX2 TPBGL TPD52 TPPP3 TPTEP2-CSNK1E TRABD2B TRADD TRAM2 TRERF1 TRHDE TRIL TRIM14 TRIM16 TRIM34 TRIM47 TRIM6 TRIM6-TRIM34 TRIM67 TRNP1 TRPA1 TRPC6 TRPM2 TRPV2 TRPV4 TSPAN15 TSPAN2 TSPAN7 TSPAN9 TSPEAR TSPO TSPOAP1 TTC9 TUBA4A TUFT1 TULP1 TWIST1 TWIST2 TYMP UAP1L1 UBA7 UBASH3B UBE2QL1 UBXN10 UCN2 UGT2B7 ULBP2 UNC5B UNC79 UNCX USP9Y UTY VANGL2 VDR VEGFA VEGFC VIPR1 VRTN VSTM5 VSX2 VWA1 VWDE WDR49 WDR86 WFDC1 WFIKKN2 WNT10B WNT11 WNT16 WNT2 WNT5A WNT5B WNT7B WNT8B WNT9B WSCD2 XAF1 XK XKR7 ZC3H12A ZC3H12B ZCCHC12 ZDHHC22 ZFR2 ZFY ZFYVE28 ZIC2 ZIC5 ZNF185 ZNF208 ZNF385B ZNF423 ZNF469 ZNF488 ZNF600 ZNF804A ZNF860 ZP4 ZPLD1
Column: hmg-26-00125_supplementary_table_s1_ddag102.xlsx-All_Significant_DEGs-Gene_Symbol

Paper: PMC13685775
